Paper: PMC6448215
Gene lists read by software from the paper's tables and supplementary files (Rummagene). Names were converted to human gene symbols, whatever the organism studied; row order is not kept.

Column: 12989_2019_298_MOESM1_ESM.docx-0-Gene
Caption: hydrogels [45] created from small spheroid micromolds (Microtissues, Inc., Providence, RI, No. 24–96 or **1**)  Table S1. PCR primers. Conditions and sequences used for confirmation of gene expression using qRT-PCR assay for selected targets. Table S2. Media formulations. The BEAS-2B epithelial cell media kit from Lonza provided additives required to maintain the health of all three microtissue cell types in 500 mL of high glucose DMEM. Optimized formulations for single cell and microtissue cultures are listed. Figure S1. THP-1 material uptake and cathepsin B release. (A) Morphology of undifferentiated THP-1 monocytes and PMA differentiated, un-primed macrophages was observed using brightfield microscopy. (B) LPS-priming promotes phagocytosis by macrophages and material uptake can be observed in primed cells at 24 h after exposure to carbon black, carbon nanotubes, or asbestos fibers. Lysosomal damage and Cathepsin B release following nanomaterial uptake were observed using the Magic Red Cathepsin B Kit according to the protocol described in Zhu et al. 2016 [88]. Figure S2. Optimization of microtissue culture. Multiple conditions were tested for the optimization of microtissue formation and maintenance, including the ratio of cell types (A), seeding density (B), and media composition (C). Asterisks indicate areas of necrosis at the center of large microtissues. Figure S3. All significantly altered genes altered by exposure to 10 μg/mL of carbon black, carbon nanotubes, and asbestos fibers. This Venn diagram organizes the significantly altered genes (p or q < 0.05) for each exposure, including those shown in the Venn diagram in Fig. 4 and additional statistically significant genes that were up or downregulated less than 2-fold. (DOCX 980 kb)
Genes (6): HPRT1, DCN, COL1A1, MMP3, MMP1, COL3A1

Column: 12989_2019_298_MOESM3_ESM.xlsx-Gene_Table-Unnamed_3; 12989_2019_298_MOESM3_ESM.xlsx-Average_Ct-Unnamed_1; 12989_2019_298_MOESM3_ESM.xlsx-Average_Delta_Ct-Unnamed_1; 12989_2019_298_MOESM3_ESM.xlsx-2_-Avg_Delta_Ct-Unnamed_1; 12989_2019_298_MOESM3_ESM.xlsx-Fold_Change-Unnamed_1; and 11 more
Caption: To collect RNA from microtissues, **3**  PCR array data, 7 day exposure. (XLSX 65 kb)
Genes (89): STAT1, TGFBR1, ENG, TGFB3, ITGB3, CXCR4, PDGFA, SP1, THBS1, ITGB1, CCL2, STAT6, TGFB2, IL5, SERPINE1, B2M, ITGA2, SMAD3, MMP13, MMP1, MMP14, CCL11, IL13RA2, VEGFA, MMP3, EGF, IL1A, SERPINH1, TGFBR2, CEBPB, THBS2, SMAD2, SNAI1, AGT, RPLP0, MMP2, ITGB5, ACTB, COL1A2, TIMP3, PLAT, PLG, MYC, ILK, SERPINA1, ITGA1, ITGA3, PLAU, PDGFB, GREM1, SMAD4, DCN, JUN, SMAD7, CAV1, BMP7, FASLG, TNF, IL13, IL4, ACTA2, TIMP4, TGIF1, ITGB8, LOX, COL3A1, TGFB1, GAPDH, IL10, IL1B, TIMP1, HPRT1, ITGB6, TIMP2, LTBP1, MMP8, NFKB1, BCL2, AKT1, CCN2, CCR2, INHBE, IFNG, MMP9, EDN1, CCL3, SMAD6, ITGAV, HGF

Column: 12989_2019_298_MOESM4_ESM.xlsx-SIG_OR_HIGHchg2_0-Unnamed_0
Caption: were centrifuged out of the agarose mold, at 1000 rpm for 5 min at **4**  Selected PCR array data for analysis. (XLSX 24 kb)
Genes (70): IL13RA2, CAV1, MMP9, CCL2, IL5, STAT6, ILK, ENG, TIMP4, MMP3, MYC, DCN, AGT, PLAT, TGFB2, CXCR4, PDGFA, SMAD6, GREM1, TGFBR1, PDGFB, CCL11, TGFB3, LTBP1, MMP13, GAPDH, ITGA1, SERPINE1, HPRT1, EGF, VEGFA, IL1A, MMP1, CCR2, SERPINA1, SMAD3, ITGA3, TIMP1, PLAU, HGF, BMP7, ACTB, MMP2, B2M, COL3A1, SNAI1, IFNG, NFKB1, TNF, IL10, SERPINH1, TGIF1, ITGA2, PLG, JUN, THBS1, IL4, COL1A2, SMAD7, IL1B, THBS2, MMP14, RPLP0, ITGB5, IL13, INHBE, ITGB3, ITGB6, TIMP2, LOX
